Paper: PMC3072760
Source: Rummagene, which extracts columns of genes from supplementary tables. Genes are given as human symbols even where the study used another organism, and not in the table's order.

Column: v1.xml-Table_1-Related_Genes
Genes (12): ADAMTS19, ADARB2, ATXN7L1, GRM8, MAST4, MSI2, PRTFDC1, RWDD3, RYR2, RYR3, SLC29A3, SLFN5
